Paper: PMC6446853
Source: Rummagene, which extracts columns of genes from supplementary tables. Genes are given as human symbols even where the study used another organism, and not in the table's order.

Column: JCB_201808015_TableS1.xlsx-All_peptides-Gene_names
Caption: Table S1
Genes (469): ACTG1, HCFC1, H1-10, ACTB, TNRC6A, FBL, LSM12, YARS2, RACGAP1, YWHAE, OBI1, NOP58, CLTC, KIF23, LANCL1, LAMTOR5, PSMA6, PSMB6, PSMD3, TRIM27, SF3B4, S100A11, RBX1, C1QTNF6, PHB1, IGF2BP1, PSMD4, PRKDC, NCBP2, HSPD1, KIF20A, MCAT, PPFIA1, DNAJA2, YTHDF1, PCMT1, CKAP4, ADRM1, PLOD1, SF1, PSAP, CCDC86, DDX28, BTF3, APOBEC3B, S100A8, KHDRBS1, ALYREF, PCNP, H1-5, ATP5PF, ATXN2, SMARCD1, SLC3A2, S100A9, GIPC1, H4C1, SF3B5, ARHGEF1, GAPDH, CAPRIN1, ZC3HAV1, CCT4, CPS1, DSG1, YWHAB, SLC25A3, PSME3, CBX3, GPKOW, PWP1, NONO, IMPDH2, GIT1, RBM3, TFAP2D, SF3B2, PTCD1, RABGGTB, GTPBP4, RBMS1, CCN1, FARS2, PHB2, ARHGAP23, TXN, TOP2A, NKRF, DDX5, RAMAC, TUBB8, WDR6, CD44, RBM4B, KRI1, KPNA2, UQCRH, PPM1G, SRSF6, DHX15, FASN, SDF2L1, ANKRD26, RTCB, PPA1, ESPL1, EBNA1BP2, YWHAZ, PSMD14, SLC7A5, ARID1B, LGALS3, CCNB1, COMT, PRPF19, SMARCC2, SEC24B, ATP5F1C, CTTN, ACTR2, RUVBL1, TFAM, DHX36, IARS1, CKS2, ARHGAP21, RBBP4, YTHDF3, PHF5A, MOV10, EWSR1, PRDX1, BRAP, G3BP1, ZC3HAV1L, FUS, EPRS1, TKT, RBM17, SEC13, CD59, PSMC3, GRPEL1, COL14A1, SFPQ, CCT6A, SLC2A1, DDX21, TTN, SMARCA4, SETD2, SRSF5, PPP2R1A, UBAP2L, PSMC5, KHSRP, CSTF1, PSMD13, LOXL2, MATR3, ILF2, SLC25A5, SRP14, LRCH3, NAP1L1, CCT3, HSPH1, MYH9, PCBP1, ATP5PD, CFL1, TSLIG3B, C1QBP, SQSTM1, RBMS2, PGAM5, NUFIP2, HSP90B1, SNX9, CTSZ, AKAP8L, NSF, RTRAF, NOL7, PSMD1, CLTB, SF3B3, PKM, DDB1, CCT2, SDF2, KRR1, MLYCD, KPNB1, LARP1, AKAP8, LMNA, SRP9, SSB, NGRN, PABPN1, SRSF7, PABPC4, SEC23A, TPI1, FIBP, PPIA, CKS1B, MIF, FUBP1, AIMP1, KIF4A, POLDIP3, CORO1C, GNL3, G3BP2, DDX1, ZNF593, RPUSD4, IGF2BP3, PDCD6IP, AGO3, PSME3IP1, SRSF9, CDK2, HSPA1B, PSMD11, SNU13, TPR, AGO1, SEC24C, AHNAK, PSMD6, SMARCC1, DAZAP1, DLST, TRUB2, PFDN2, SEC16A, SKP2, LGALS3BP, MRE11, DNAJB11, TAGLN2, TUBA1C, CCT5, TFG, XRN2, DDX17, WDR5, CHLSN, SRP72, EPPK1, THRAP3, CALML5, SS18, TRIM41, DBN1, CBR1, SEC31A, TIMM50, CD109, TCP1, PDIA6, PSMD7, BST2, PSMA1, CALM1, ALDOA, DPY30, PRPF39, NACC1, FSCN1, YBX1, LOX, SSBP1, NIPSNAP1, SPTAN1, P4HB, TMOD3, NOP56, CALR, BSG, PAK2, C8orf33, CTPS1, PLEC, YBX3, PSMA4, HSPA4, TMPO, DNAJC10, ZNF326, PHAX, GPI, VCP, FASTKD2, PRRC2A, TNRC6B, PHGDH, PSMC4, SRSF11, ATP5F1B, RBM14, TROAP, ENO1, BAG2, C2CD5, PDCD6, GPHN, RUVBL2, SYNE1, TRIM29, PSMC6, SRRM2, DHX9, SEC23B, MDH2, NACA, PSMB2, RAD50, CCT7, PSMC2, MISP, TUBB, SMARCE1, PSMC1, RNMT, FAM120A, SLIRP, CTBP2, HSPA5, PRMT1, PRDX4, CHERP, PAIP1, SUN2, CIRBP, DCD, RAN, ANXA11, MAD1L1, ERAL1, CAD, SERBP1, TMSB4X, CARM1, PSMA3, DYNLL1, RALY, RACK1, SRSF3, BLTP2, PSMB5, CCT8, BAG4, SF3B1, MTERF3, WDHD1, NOP16, HSP90AB1, CRBN, UBAP2, TAF15, CDK1, LARP4, CDK5, TSLIG3A, GART, ACTL6A, BAG3, MED20, CTSC, PFN1, TRA2A, ACTN4, ERH, PURA, KLHDC10, SRI, TRIM21, SRSF2, TARDBP, TRIM33, AGO2, ELAVL1, SRSF1, NPM1, AK2, RBBP7, CD55, SPTBN1, YWHAG, RBM39, CLTA, CNBP, DHX30, PLOD3, FLNB, BCLAF1, ILF3, SRSF10, SYNGAP1, BASP1, ANXA7, PEBP1, GNG12, S100A6, MDC1, ABCG2, NUCLEOLIN, RCHY1, PSMA5, LASP1, PSMD2, CDKN1C, RARS1, TIA1, LDHB, FAM168A, LGALS1, MYO1E, SART3, SKP1, PRDX3, SLTM, TIAL1, NSUN2, ATP5F1A, TRA2B, PSPC1, MEMO1, PSMA2, S100A4, SLC25A11, HSPA9, AIMP2, H1-2, NUMA1, HSPE1, CPEB4, DDX6, ERP44, GRN, ATXN2L, PSMD12, FABP5, PALLD, TFRC, CUTC, HSPA8, ZNF609, PSMD8, HSPB1, FLNA, LIMA1, PSMB1, PBRM1, RBMX, MED21, DNAJA1, RPUSD3, VIM, DOCK7, RSAD2, HSP90AA1, U2SURP, PSMB4, CPNE8

Column: JCB_201808015_TableS1.xlsx-3_peptides-Gene_names
Caption: Table S1
Genes (103): TRIM33, PSME3, FASN, CCT2, NONO, PSMD1, GRPEL1, PSMD6, TUBB8, PRDX4, SRRM2, FIBP, PSMA2, DDX5, SLC3A2, PSMD11, ACTB, HSPA8, CCNB1, PSMD3, YBX1, GIPC1, NUCLEOLIN, LMNA, PHGDH, GRN, HSPB1, SLC25A5, PSMB1, PSMA6, SMARCE1, PSMD4, PSMC2, PSMD13, PSME3IP1, PKM, NUMA1, PDCD6, CUTC, SEC16A, DYNLL1, NUFIP2, CDK2, CDK1, ILF3, ACTG1, CKS2, DOCK7, HSPA1B, AGO2, NACC1, DHX9, VIM, HSPA5, PSMA3, CLTC, ARHGEF1, HSPA9, PABPC4, C2CD5, PRDX1, TRIM29, ATP5F1A, PCNP, FBL, SMARCC1, SMARCC2, PSMD2, ENO1, RUVBL1, PSMD8, PSMA1, CCT4, KIF4A, PSMC3, CAD, ERH, RBMX, PSMC5, PSMA5, THRAP3, DDX21, PSMD12, SQSTM1, TRIM21, CKS1B, TFG, ALYREF, TROAP, PSMD7, LRCH3, GAPDH, NPM1, TUBA1C, PCMT1, KPNA2, HSP90AB1, HSP90AA1, PSMC4, MAD1L1, SRSF3, TUBB, AHNAK

Column: JCB_201808015_TableS1.xlsx-CCNB1_only-Gene_names
Caption: Table S1
Genes (69): SMARCC2, PSMD8, LASP1, CPS1, PSMD13, OBI1, NIPSNAP1, PSMA1, CKS2, SKP1, PSMC6, PSMD14, CKAP4, PLOD3, KIF20A, TFAM, RARS1, RACGAP1, PBRM1, PSMA4, SRSF11, PSMC5, PSMD6, SMARCD1, PSMB5, PSMC2, KIF23, SUN2, ADRM1, BCLAF1, PSMC3, AIMP1, SKP2, PSMA3, CDK2, MDC1, PSMC4, PSMC1, CDK1, MEMO1, PSMD3, RBX1, MAD1L1, PSMB2, MED21, P4HB, ESPL1, PSMB6, ARID1B, CKS1B, TSLIG3B, TPR, CCNB1, PSMD7, PDCD6IP, PSMB4, APOBEC3B, SLIRP, PSMA6, PSMD4, YWHAB, WDR5, NUMA1, PSMD12, CDKN1C, MYO1E, YWHAZ, TROAP, HCFC1

Column: JCB_201808015_TableS1.xlsx-CCNB1_enriched-Gene_names
Caption: Table S1
Genes (51): NUMA1, CDK1, PSMD6, RACGAP1, PSMB4, PSMB5, TROAP, SKP1, RBX1, PSMA2, PSMA5, CCNB1, CKS1B, SRRM2, PSMC5, THRAP3, MDC1, PSMC3, PSMC4, PSMD2, CPS1, RARS1, CDK2, AIMP1, OBI1, PSMB2, PSMB1, PSMD14, PSMB6, PSMD8, TCP1, PSMD11, PSMD4, PSMC6, PSMD12, PSMA6, PSMD7, PSMD13, PSMC1, PSMC2, PSMA1, PSMA3, PSMD3, SKP2, CKS2, PDCD6IP, MAD1L1, YWHAZ, PSMD1, SMARCC2, PSMA4

Column: JCB_201808015_TableS1.xlsx-CDK_subunits-Gene_names
Caption: Table S1
Genes (6): CCNB1, CKS2, CDK2, CDK1, CKS1B, CDKN1C

Column: JCB_201808015_TableS1.xlsx-Proteasome_subunits-Gene_names
Caption: Table S1
Genes (28): PSMB2, PSMA2, PSMD3, PSMA3, PSMA6, PSMD8, PSMD13, PSMD2, PSMC3, PSMB6, PSMA4, PSMD11, PSMB1, PSMC5, PSMB5, PSMD6, PSMC1, PSMB4, PSMD7, PSMD12, PSMD4, PSMA5, PSMD14, PSMC2, PSMC6, PSMA1, PSMC4, PSMD1
